Paper: PMC10233019
Source: Rummagene, which extracts columns of genes from supplementary tables. Genes are given as human symbols even where the study used another organism, and not in the table's order.

Column: Table2.XLS-DEGs-Gene_name
Caption: Click here for additional data file
Genes (177): FBXO25, WDR26, ACTR10, HSF2, RASSF6, CSE1L, NUP133, EXOSC8, ETFA, ANXA5, GCLM, SMPDL3A, PIP5K1B, DDX1, ADNP, MAGED1, IDH1, CDH1, TCEAL9, RPL15, ANXA2, ZNF217, RAB11FIP2, SHOC2, CDC42SE1, USP10, PARN, BBX, ACP3, NACA, SLC26A2, MAT2B, PGAP1, SNX3, EFEMP1, FBN2, FXR1, PSMA3, DSC3, RARS1, SYAP1, SLC20A1, SMAD2, USP8, PTPN3, PSMD14, CSTF3, MAL2, CAST, ADAMTS6, SLC49A4, RAD23B, GRSF1, PPP1CC, ORMDL1, TARBP1, CHORDC1, DBT, SLC41A2, CLEC1A, KCTD3, PSMA1, TEX10, EXTL2, PLAC1, MYLIP, NGLY1, TIGD2, OCIAD1, AGL, PAK1, ZNF462, THAP12, OGA, YME1L1, SMYD2, NAALAD2, TMEM40, AKT3, MRPL15, MYH10, PHF3, ARL6IP5, OSBPL11, PLEKHF2, AZI2, APLN, NEDD4, IFNAR1, TOMM22, HSPBAP1, ABCG2, SLC38A1, DIAPH2, ZNF600, ST3GAL6, SENP6, NDUFB5, SORBS1, PMAIP1, LRP2, SUGT1, LRPAP1, DHCR24, GDAP2, ALDH7A1, PSMD1, HERC4, GGPS1, SLC6A4, RAB14, RNF13, ZDHHC17, SEC24B, HSD17B1, LGR4, RPS6KA5, TMEM39A, PSMC6, RNF141, YES1, GABARAPL1, BCLAF1, SLC16A4, MUC15, STX7, GSTA3, UCHL3, GMFB, TFG, MAP4K3, PIK3R4, MRE11, PTDSS1, FBN1, PAWR, FDFT1, LGALS13, BTBD3, IDE, CPT2, DPM1, LRBA, FAM3C, SLU7, GSDME, NKTR, NF1, PPP2R3A, TFDP2, SOD1, PSPC1, IRF6, CEPT1, TRIM33, RDX, ZBTB24, ATP6V1E1, ZNF552, PSMA4, CALU, SUZ12, TOMM20, MTA3, C1GALT1, PUM2, TOPBP1, CYRIA, SLC27A2, NDUFS1, TFCP2L1, F5, CNOT7, YWHAZ, PMPCB, CDK7, TBK1

Column: Table1.XLS-hsa-miR-155-5p_TargetPrediction-TargentGeneName
Caption: Click here for additional data file
Genes (1670): YWHAE, PLEKHA3, ZNF100, GUF1, PDCD4, ZNF260, NAV2, GGA3, DCUN1D4, RSRC2, KANSL1, SSR1, EMSY, HSPH1, SLAMF6, UBQLN2, PIGG, SMNDC1, ZNF608, TFG, CDC42EP4, SGMS2, EEF1AKMT2, ANAPC7, ASF1A, ESYT2, EPC2, MAGEE1, CPEB2, NEFL, MORC3, TCERG1, SNRPN, DDX3X, YTHDF3, CPEB4, RCOR1, TBK1, ECPAS, ATAD2B, LAMP2, ZBTB11, JCAD, TAPT1, SANBR, PRDM1, FEM1C, ARCN1, RND3, ZNF28, IRF2BP2, BRIX1, SMIM8, GSTCD, PIK3CA, COX7B, HDGFL3, TACC1, GLCCI1, CAP1, PTPN21, CARD10, MTUS1, RTKN2, NDUFC2, CD274, RABEP1, DPYD, BACH1, LIMCH1, KLHL15, SAP30L, RORA, BPNT2, TIAL1, FSTL5, CREB3L2, NFATC2IP, ZNF320, RBBP7, TUT4, PEG10, KDELR2, STAM2, PODXL, HBS1L, NAA50, CARF, PPP1CC, SLC22A3, IFT46, RNF26, UCHL5, PAX9, FBXO8, PUM1, S1PR1, ANKFY1, BCL6, BNIP3L, TNRC6C, ZNF230, TGFBR2, TERF1, NEMP1, GPCPD1, DPYSL5, PPP1CB, HS6ST2, DICER1, ANTXR1, IFT80, IL17RB, ADGRA3, BSDC1, DOCK7, PLXDC2, GAB2, PKN2, MAVS, DAZAP2, ADNP2, LRAT, MRPS27, ZNRF3, VDAC2, KIF14, SAP18, NHLRC2, IGIP, FMNL2, RFK, JADE1, FRS2, NR1H3, RPL17, CSNK1G2, LANCL1, SHTN1, SERAC1, GOLGA3, PRKAR1A, EDEM3, ZCCHC2, PTER, CD47, IGSF11, SSH2, STK38L, PHLDB2, BDNF, TRIM24, SVIL, LIMK1, CCSER2, FHIP2A, YTHDF2, WEE1, PIGH, CSNK1A1, ASAP2, PGGT1B, TP53INP1, ITGA6, ZBTB41, THOC3, TOP2A, AGMAT, GLIPR1, LRP12, DPYSL3, KIF1B, NAPEPLD, NUDT13, POF1B, LY6G5B, UBAC2, WDR82, DYRK4, RFLNA, BTBD7, SLC12A6, MPP7, TAOK3, ZNF626, KIAA0319L, RBM15B, ZNF124, ERAL1, HLTF, PRRC1, RAB39B, RGP1, PALLD, DSC3, ARL5B, ARMC8, PLPBP, CTHRC1, OTUB2, TWSG1, INPP5A, VCF1, OTULINL, CRLF3, REV3L, ZNF300, SLC27A2, NR2C2, STRN3, SNX6, TMEM65, PTPN2, NFYA, EFNA1, CANT1, ALDH1L2, INPP5F, SLC35F5, IL23R, TFAP4, PSMB4, GOLT1B, NUP35, LRCH1, RGS2, SARAF, SESN3, SOCS6, TIGD1, MEMO1, CALM1, WASHC5, HNRNPA3, TOPORS, NEK6, ACOT13, ELOVL4, SP3, NAMPT, ZNF273, HMGCR, RPL37A, RIF1, CYP2U1, SIRT1, SMARCAD1, UQCRB, DONSON, SHPRH, TMEM135, RPL19, TANGO6, RPRD2, CARS2, BCAT1, AMD1, EIF4A2, ATRN, TRIM23, DDX52, SATB2, MARVELD2, SLC35F6, SRSF1, RLIG1, TPGS2, CTTNBP2NL, COPS3, CLINT1, SWSAP1, TAF12, SERTAD2, AGPS, N4BP1, SSX3, ULK2, SLC30A7, PLD2, ARL6IP5, HECTD1, SWAP70, DNMBP, PAQR3, ALX1, PPP6R1, MPHOSPH9, BRMS1L, SH3BP4, KCNN3, SURF4, VWA8, FAM216A, DIXDC1, UBXN7, MARF1, GOLGA1, ATP6V1B2, MZT1, ZNF280C, RNF10, RLIM, MARK2, UBE2L3, SH3D19, NR2F2, KCTD12, UQCR11, CASP8AP2, KLHL8, DNAJC21, TAF2, SYDE1, CNOT7, EN2, NR1D2, AHRR, ZSCAN25, ZNF610, MCFD2, ZFP91, WWC1, AP1AR, KLF4, TOMM20, MLLT3, CERK, BIRC6, SLC35A1, GTPBP4, PJA2, GABARAPL2, EGFR, SAMD12, ATXN1, IFT38, USP9X, EIF2S1, ESRP2, CLMB, PIBF1, RAB3GAP1, ABHD16A, AUH, YES1, MBNL2, SCN2A, ANKMY2, RBBP6, TEX19, CA12, GPATCH2, DNMT1, LURAP1L, RAP1B, GPALPP1, ABL2, VTI1A, IGF2BP2, GYG1, MYLIP, CALU, TRIM32, KMT2E, CCNJL, NTN4, ELOVL6, SPAST, ZMYM5, SUMO1, FBXO30, SPTSSA, NR3C1, TNFRSF11B, DNAJC8, CHAF1A, RIOK3, AP5M1, CAST, SLC6A15, CARHSP1, ZNF85, RNF146, FAM76A, UBE2N, ARPP19, DHX15, HNRNPA1, GET1, FZD3, ELOA, SPART, FUBP1, APPBP2, PRKCB, ZNF275, CAB39, ZBTB44, CHD6, RALA, RAPGEF4, ZC3HAV1, EIF2AK3, PIGS, TMED5, NET1, SGK3, HSD17B4, PPT1, KIF2A, DIAPH1, POGLUT2, RAB5C, NR4A3, TMTC4, SUZ12, SMC6, MTMR6, PDK3, SEPHS1, CEP57L1, WDR44, AKAP10, ZFHX4, PHC2, RBAK, COQ10B, ZFAND6, MPRIP, NGEF, FYTTD1, POLH, MAP7, YME1L1, ZXDB, KCTD5, DSG2, TCF4, CYB5A, PLS1, ZFP36L2, NDFIP2, FAM117B, PELI1, STX6, PRPF40B, NFIX, LMAN1, UNK, SYNRG, TCF7L2, ARL2BP, PHTF2, IGF2R, MAL2, PHC3, PPTC7, MYO1D, KPNA4, ACBD3, PITX2, SLC39A9, PPP2R5C, ZNF248, C19orf12, UST, GPM6A, HOXA13, CCPG1, SLC7A2, ZNF160, NAA25, LARS2, SLC35F2, MECP2, ZNF507, ZDBF2, VPS50, TAF15, CEP97, DOCK9, LCA5, CHD9, PRKDC, RAD1, ELK3, LUC7L2, SKIDA1, PTHLH, CNOT4, CCNG1, CEBPB, SLC25A19, NARS1, LRIF1, RAP1A, DDX3Y, DHX9, PDLIM5, YWHAQ, SASS6, FOXE1, PDE4B, MEX3C, CDO1, ACER3, WDR26, NMT2, TMSB4X, RNF19A, SEC22C, KDM2A, CYFIP2, ZNG1B, ASAH1, EEA1, MBNL1, COMMD4, C5orf46, ORAI1, PCCA, FERMT2, PER2, RREB1, PDE8A, MMUT, NUDT4, CASP6, GATA6, MAPRE2, PNN, NMD3, KRAS, SPRED1, BAZ2B, BTN2A2, RBM27, ZNF143, ANKMY1, PALS1, G3BP2, NDUFC1, RNF111, MIMS2, ABI2, NFYC, USP38, SETD7, MEST, CUX1, TAX1BP1, XRN1, ELOC, UBQLN1, CTNND1, MRPS10, MAP3K13, GRIP1, SSU72, DYRK2, CNIH1, ZIC1, PRPF39, CRIM1, KDM7A, TMSB15B, MAP3K14, ACAP2, ABHD4, ZNF701, HNRNPH2, ENOPH1, MED12L, IMMP1L, SATB1, TRMT13, MSL3, CSF2RB, RAP2A, TMEM64, ZNF12, SLC26A11, CREG1, CD58, EPRS1, ZNHIT3, ARID2, CNTLN, PSTK, MIDN, HACE1, ZSCAN31, TBC1D15, MIB1, CROT, EMP2, PFAS, AK3, DNAJC5, KAT6A, CYYR1, PICALM, DIPK2A, EIF5A2, TRIT1, ADSS2, METTL8, SRGAP2, RNF135, B4GALT6, OSBPL9, LRRC59, LCORL, LIN9, MEDAG, HAUS5, RAB34, NUP54, UBA2, HIVEP2, DNAJB1, KPNA1, CCND2, ATP2B1, NUP153, SNAP25, RAB6A, MEF2A, ABI1, UBE2D3, PPP2R2A, TINAG, ING3, LEF1, RNF166, TLE1, APAF1, SEMA3A, CAPN7, SGCE, CBR4, SNX10, OAZ2, TMED2, EXOC1, ZNF197, COL4A1, TNFAIP8, DGKA, ZC2HC1B, CERS6, KIF20B, BAG5, TADA1, GSDME, CDKN1B, IRF5, NKTR, ANP32B, AAK1, PCDH9, MYO1B, SFRP2, MBIP, LDLRAP1, TBCB, RAB11FIP2, SACM1L, HOXD8, FAM120A, UBTF, ACVR2A, RAPGEF6, ZNF644, XIAP, AICDA, KDM4C, MIER1, NUB1, IL7, ATF7IP2, TMBIM4, COL12A1, BTBD3, IKBIP, NDFIP1, POU4F1, TRA2B, SGPL1, IRF8, RPS23, MPEG1, ANKRD12, ZNF680, FAM135A, AGGF1, ZKSCAN5, MMD, MPDZ, UPF2, SFPQ, SMC2, PPARG, TAOK2, ANGEL2, LUC7L3, CCNT2, ARL6IP6, ARF4, STAT1, LDLRAD4, PPA1, ARF1, LSM14A, METAP2, PSMB5, PLEKHA5, LIN7C, DCAF16, PELO, ISL1, SYVN1, ZNF33A, PTEN, PARD3B, POLK, RSRP1, TET2, ZNF618, TRAPPC6B, CCDC126, SFXN2, STOM, RESF1, ZNF384, LRATD2, VIM, DENR, ASPH, HCFC2, GMNN, CREB1, USP48, TCIM, FYB2, HSD17B12, LIFR, BRWD3, SUGT1, OTUD1, TRIM44, GALNT2, PANK1, SEL1L, ZNF597, PDE4D, FAR1, RBM47, MEX3B, SLMAP, PREPL, SKIC8, ERCC6, SIRT5, SAMHD1, LNX2, MZF1, RPAP3, MACC1, RUFY2, TCTN3, TBC1D5, ELOVL5, BCL11A, RHEB, SLC35B4, LMO4, IGHMBP2, COPG1, GRHPR, KBTBD2, GABARAPL1, HSPA4, MORF4L2, KLHL14, GOLPH3L, RNF130, KRCC1, IP6K2, GALC, NAB1, CHD8, HARBI1, C2orf69, ERCC4, UAP1, TAF7, DPY19L1, ZNF714, RCHY1, DLAT, ST8SIA4, TMEM33, MPHOSPH6, KBTBD11, COL4A4, RANBP9, PMP22, PTPN12, SGCB, CENPQ, WDR73, ARHGAP11A, DOCK4, SMARCA4, APC, ZIC5, VSIG10L, TENT5A, TRIM2, ELF1, FBXO48, ELAVL2, SPIN1, IRF2BPL, NETO2, SOS1, ETS1, METTL4, RANBP2, MEGF9, ZNG1F, SUPT20H, SLF1, SLC35H1, SEH1L, ANXA2, BBX, BICD2, PITPNM3, COPS8, HBP1, LTN1, WNK1, TDO2, TSNAX, SLAIN1, RTN3, ERBB3, MS4A1, SLC30A9, SNX17, IL6ST, DIPK1A, DLL4, PKIB, YEATS2, TM9SF2, PPP2R1B, VMA21, SDCBP, CAPZA2, SLC11A2, SH3BGRL2, KIF16B, CCN1, WDFY1, SEC24A, SMAD2, AZIN1, TMEM67, BAG1, ERRFI1, TRAF3, ATF3, TOMM34, SH3GL2, QRSL1, ARID4A, SMAD6, MITF, MFAP3, MAGED2, BBS10, PPP6C, PANK3, CEP63, SOCS5, AGPAT5, RAPH1, IRS2, C7orf25, BMP2K, WIPF2, EHD1, SEPTIN11, PLEKHB2, YOD1, ZNF761, MAPK9, BACE1, CNOT10, CUTC, ZBTB39, PDCD10, ANAPC16, SNX25, GATM, UBL3, IFIT5, EXT2, SLC35E2B, HFE, AATF, ZNRF2, SNU13, ZNF485, SKI, KDSR, CPLANE1, MYBL1, KLHL5, CDIN1, STARD5, PDPK1, GCFC2, TMEM245, SLC36A1, GALT, PIGN, FBXO11, ZMYM2, AGTRAP, CCT2, DNAJB9, TTC9, MRPL18, EED, GSK3B, SUFU, ESRRA, NIPBL, VEZF1, RBM33, PIK3R1, ABTB2, NUFIP2, TGIF1, FBXL17, TATDN3, TM7SF3, GNA13, C12orf76, TLE4, CEP295, ZNF711, POLE3, SNTB1, WDR72, FOXO3, RELCH, BCL10, ZDHHC13, CASP9, IPO8, CITED2, PEA15, ZSWIM6, HERC4, SMYD2, TSHZ3, SMAD5, ZBTB35, SPIN2B, ACVR2B, PDE3A, SCRN3, MTAP, ZNG1A, TMTC2, TASOR, SCML2, E2F3, KAT2A, EZH1, DMXL1, CREBRF, ADD3, PAM, LGALSL, PUS7, FBXO33, KLF12, MAP3K10, AASDHPPT, ANKRD17, NSD3, PCMT1, BCAP29, EYA4, ZDHHC5, UBR2, DCK, DHX40, SGK1, METTL9, RMC1, PELI2, ZNF451, LZTFL1, CNBP, SINHCAF, OTP, KDM6A, TBC1D14, CREM, PTAR1, ARFGEF1, SPOP, GABPA, SLITRK5, LRP2BP, DOP1A, INTS6, ATG3, SRPK2, RACGAP1, ITSN1, ATXN1L, PTTG1, WDFY3, WSB1, NUAK1, TAF5L, MTREX, PCLAF, ITGB3, SCAMP1, SRSF6, KLHL42, RPL14, BET1, RPTOR, CASK, CSRP2, TADA2B, CPNE8, SIAH1, USP30, CFAP20DC, SLA, WDR20, VEGFA, BTBD1, CABLES2, RSU1, ITPR1, CIAPIN1, TRAK2, NUDT21, DCUN1D3, PTP4A1, COX11, GPR37, HNRNPA2B1, HIF1A, GLG1, ZNG1E, SIM2, TRMT2B, SIX1, TSC22D3, AP3D1, KLF3, GNGT1, ERG28, MGAT2, HMGCS1, IGDCC4, ZNF3, RAB8B, PDE3B, AP4E1, USP8, QKI, KAT2B, SPOCK1, GRSF1, IQGAP1, FANCD2, DCLRE1A, AMN1, CEP57, CNOT6, TRPC1, ACYP1, SDE2, TUSC3, SLC25A43, CDKN3, YWHAZ, ATP9B, PWWP2A, CCDC138, ABHD18, TM6SF1, CHIC2, SECISBP2, DSN1, SCG2, DNAJB4, TM9SF3, RNF213, MTRFR, FEZ2, PAPOLA, ZNF567, ZDHHC20, DNAJC19, SLC25A37, PAWR, PANK2, VPS13A, BIRC3, SPTY2D1, RNF145, TKTL1, IPPK, CHCHD7, EYA1, PCDHB10, TXNDC12, PTGR3, UBR3, SMURF2, NUP210, PBRM1, ZNF236, LRBA, SLC25A53, HNRNPUL1, FYN, SNRPG, OSBPL11, FOXP2, TCEAL9, ARHGAP18, TPRKB, CDK2AP1, GNAS, TTC8, PURA, ITGB3BP, SERP1, IRF2, PLEKHA1, TBC1D20, OSGIN2, SNX7, MAP4K4, SLAIN2, F3, TNPO1, ETV1, BAIAP2L1, RELL1, SUMO3, ROCK2, MACROH2A1, MOCS2, GON7, S100PBP, NFAT5, C5orf24, PRPF38A, PRKACB, STPG1, MPC1, MRPL49, MBTD1, SORT1, PCGF5, TRIP13, SOD1, SYNE2, GOLGA4, ZNF792, FGF9, ANTXR2, CCDC30, WTAP, SELENOK, PHF14, NIBAN1, SFT2D3, ZNF675, ILF3, PPP2R5E, MOB4, CREB5, ZNF721, OAS2, ZNF326, TWF1, NOVA1, LRRC8C, GBA2, PTGES, ZNF91, PNMA1, VPS18, VIRMA, LPAR3, AGTPBP1, TIGD2, PSKH1, AHR, RGL1, NAA16, LCOR, PISD, CD109, ARRB2, FAM133B, HERPUD1, SSX2, GRB10, GXYLT1, CSTF3, SMARCA1, CEP128, CBL, CYP51A1, ZNF443, VCPIP1, KDM3A, ARMC9, FMR1, CUL4A, SEC62, ZNF845, TPM1, MED13L, IRX5, ZEB2, RNF123, PDE12, LRIG3, KDM5A, L2HGDH, INSM1, LNPK, CLDN1, INPP4A, TMEM47, VPS36, APBB2, ZNF98, TYRP1, KCTD7, ETF1, AXIN2, WBP4, MAP4K3, HECTD2, EOMES, PLPP3, PFKM, IFNLR1, RECK, DOCK10, SEC22A, SMUG1, ATP2A2, SOX11, TFEC, CCNYL1, DIS3L, STXBP5, ANKRD10, MTPN, IPCEF1, PTPRJ, RICTOR, KLHL28, RC3H2, FAM133A, XAF1, SALL1, UBE2G1, RCN2, MMADHC, XPC, PPP3CA, PRDM2, PGRMC2, ZNF92, RHOBTB1, CHD7, DDX42, ERMP1, MEA1, CDC73, SOWAHC, TLCD5, CLK4, OSTM1, DET1, CARD11, CCDC82, ZBTB21, RAC1, ZNF202, ATL2, TMEM144, ACTL6A, SNX4, TYW3, ARFIP1, TRIB1, TRAM1, NR3C2, CLCN5, FOXK1, CUL5, PARP1, TCF12, ZNF664, DDAH1, CNOT12, AP1S2, MBD2, PLCXD2, C22orf39, HSPA4L, PABIR3, FZD5, NOLC1, EIF3A, FBLN1, RPE, ZKSCAN8, CRKL, ZBTB38, TRPC3, CBFB, MASTL, FOS, SORL1, FAM177A1, ECHDC1, BRI3BP, PMM1, MBNL3, ZMYND11, CDH2, MSANTD2, HOXA3, AKAP9, COCH, MIER3, GPD1L, ARL4C, LIMA1, SOCS1, RAD23B, COLGALT1, WDR36, DUSP14, CDC42SE2, ELL2, STK39, CCDC47, CDC23, PABPC1, MACROH2A2, TUBGCP3, INA, POLR2C, LPP, MATCAP2, ACTR10, MTMR4, PURB, ADAMTS20, EGLN1, SOX9, PCMTD1, GCC2, EPCAM, EDARADD, RAD21, CDCA7, TFPI, UBXN2B, CASP3, ANP32E, RABGAP1, TRPS1, TYW1, SPTLC1, MYO10, PTMA, ENTPD7, PPP2CB, ASCC3, MGA, ECHDC2, EFEMP1, MINDY2, EDEM1, EP300, ZDHHC2, WNT5A, BCLAF3, FNDC3A, NDUFB5, FGL2, CD24, ERAP1, RTF1, CLCN3, AKAP12, KCTD3, SYPL1, ASXL1, REEP3, CDK2, CDC7, PTPN11, PDE7A, CLHC1, DBF4, KIF21A, TPRG1, PDK1, ARPC3, NT5DC1, ZNF678, PPM1A, PERP, ZCCHC14, TCAIM, CNEP1R1, E2F2, LIN28B, CCDC25, CDS1, ZNF652, SH3PXD2A, STK38, ZNF211, HDAC9, UBE3A, AP3S1, ATP6V1G1, JCHAIN, FXR1, NEMP2, NUDT12, RRAGB, CDK14, STYX, ZBTB18, TMEM250, ZNF468, TOR1AIP2, CSRNP2, ATP5MC3, G2E3, SOCS3, TRRAP, TRUB1, EBPL, ATP5IF1, AHCYL2, TBCEL, MTURN, LRRC40, DMTF1, PDE7B, OSBPL2, TIFA, WDR76, HADHB, AMOTL1, BRWD1, CLSTN3, CYB561D1, PHF20L1, TXNRD1, PAK2, NCR3LG1, SMAD1, DRAM1, L1CAM, PCBP1, RUVBL1, ZKSCAN1, CLIP3, SENP6, CDKN2AIP, PKHD1L1, BMAL1, PPP2CA, ZNF253, CSDE1, USP19, ATP6V1C1, ARL13B, SRP54, OXR1, PATJ, C9orf78, TXNDC9, ZFP36, ADAMTS5, YWHAG, MCU, CDC37, MAP3K20, PDCL, ZC3H13, ADAMTS1, MYB, DDX60, BNC2, CEP350, LAPTM4A, SMARCD2, PPP2R5A, SYTL4, GAB3, ZC3H12C, PPP1R1C, ERI1, ST7L, EIF4E2, AKTIP, LIG4, ZNF83, GATAD2B, SEC23A, LRRC42, IKBKB, KDM5B, GTF2H3, TRIM36, STC1, MCM8, CDC42, RETREG3, GATA3, TFDP2, VEZT, AP1S3, PKIA, RNF44, ENPP5, MYCBP2, YTHDC2, CAND1, SMOC1, CCSAP, TGFA, ZNF681, USP34, RPS6KB1, SPATS2, TVP23B, GPBP1L1, PSMF1, DCTN5, ZNF492, FHL1, TK2, ARHGAP42, PLAGL1, PCDH7, CHURC1, FAT4, TEAD1, TMEM260, ZNF737, PUS7L, ITPRID2, TSPAN14, RC3H1, ZNF431, ATP11B, LDOC1, CGRRF1, ZMPSTE24, KHDC4, BLOC1S6, ZBTB5, CA13, THOC2, SNAP29, ZNF37A, GCOM1, ARRDC2, ARHGAP5, RNF149, SNRNP27, FLVCR2, FAM199X, TBC1D9, ZNF703, DEK, EYA2, CRYM, UFL1, SLC23A2, CKAP5, IL15, SREK1IP1, AFF4, TAOK1, STAG2, HAUS3, ENTPD4, NUP43, NFIB, GCSAM, DNLZ, PSIP1, GTF2E1, NBR1, DUSP7, DPY19L4, TAB2, NFIA, CELF2, CCND1, SPI1, BRD1, DCAF17, RAPGEF2, VIPR1, MICB, HSDL1, SLC39A10, PTPRD, BZW2, THUMPD3, SESN1, ALDH1A2, RPS6KA3, RBMS3, ZNF724, ING2, AIMP1, FBXO22, COPS4, RANBP6, SP1, LYSMD3, JAG1, PRKAB2, GUCY1B1, SLFN11, ATP6V1D, SLC26A2, KIF3A, ZNF254, PTPN22, JARID2, PAXBP1, ARL15
